Paper: PMC8556368
Gene lists read by software from the paper's tables and supplementary files (Rummagene). Names were converted to human gene symbols, whatever the organism studied; row order is not kept.

Column: 42003_2021_2741_MOESM4_ESM.xlsx-Fig_5-Unnamed_1
Caption: reasonable request. Source data for the graphs and charts are provided in Supplementary Data **1**  Supplementary Data 1
Genes (12): ATF3 AURKA CCNB1 CDK4 CDKN1A GADD45A ID1 ID2 ID3 KIF2C TNFRSF10B UBE2S
